Source: Rummagene, which extracts columns of genes from supplementary tables. Genes are given as human symbols even where the study used another organism, and not in the table's order.

Genes (6): IL10, IL15, IL17A, IL18, IL6, TNF
Column: fnins-16-1002004.nxml--Name
Caption: 2016; Dantzer, 2018; Salvador et al., 2021, some examples of which are summarized in **Table 1**  Examples of the actions of cytokines on the central nervous systemIL-1βIL-6IL-10IL-15IL-16IL-17IL-18TNF

Paper: PMC9729788
